Paper: PMC9576612
Gene lists read by software from the paper's tables and supplementary files (Rummagene). Names were converted to human gene symbols, whatever the organism studied; row order is not kept.

Column: thnov12p6989s2.xlsx-significant_proteins-Name
Caption: Supplementary table 5  Click here for additional data file
Genes (224): ABI2, ACOT7, ACTN1, ACTN4, ACY1, ADH5, AHCYL1, AHSA1, AKR7A2, ALDH1A1, ALDH1L1, ALDH4A1, ANKHD1, ANKRA2, ANXA11, ANXA2, AP2B1, APBA1, ARHGAP17, ATIC, BAG4, BCAR1, BCL6, BDH2, BEGAIN, CABP4, CAMKK2, CAPRIN1, CARM1, CASS4, CAST, CCDC181, CCDC6, CCDC89, CFAP36, CIAO1, CNN2, CPEB3, CPNE2, CPNE3, CPNE6, CPNE8, CPSF6, CRIP1, CRYBB1, CRYM, CSTF2, CSTF2T, CTBP1, CUTA, DAB1, DAP, DAZAP1, DBNL, DCK, DHX32, DNAJC7, DOK1, DPH2, E2F2, EAF1, ECE2, ECHDC1, EEF2K, EIF4H, ELN, ENTR1, EPB41, ERMN, ESD, EWSR1, EYA1, FIGNL2, FKBP15, FMO5, FSIP1, FUBP1, GAB1, GCA, GGA1, GPCPD1, GPHN, GPR85, GRHPR, HCLS1, HECW2, HGS, HNRNPAB, HOXB1, IFIT5, ILRUN, IMPDH1, IMPDH2, INPP5D, IRF2BP2, IRS1, ITCH, IVNS1ABP, JMJD6, KASH5, KCTD14, KCTD2, KHDC4, KHDRBS2, KHDRBS3, KHSRP, LGALS3, MAP4, MAPK1IP1L, MED4, MIA2, MLF2, MN1, MTHFD1, NAF1, NAP1L3, NAPB, NAT9, NCKIPSD, NCOA3, NDE1, NEDD4L, NEDD9, NFKB1, NFKB2, NFKBIB, NME1, NMRK1, NPIPA8, NUCLEOLIN, NUDT22, NUMBL, OGA, OPTN, OTUD5, PAIP1, PAK3, PCSK2, PDCD5, PDCL, PEF1, PFKFB3, PGD, PGPEP1, PHGDH, POLR1C, POLR2H, PPA1, PQBP1, PRMT3, PRRC2B, PSMA3, PSMC3, PTPN23, RACK1, RBM12, RBM42, RFX2, RNF40, RNH1, RUFY3, RUVBL1, RUVBL2, S100A14, SAMHD1, SASS6, SATB1, SCG2, SCG3, SEC24C, SF3B4, SH2D2A, SH3BP2, SH3D19, SHC1, SHCBP1, SIRT1, SMARCC1, SNX9, SPATA20, SPATC1, SPRR3, SRRT, SRXN1, SS18L1, SSBP2, SSBP3, SSBP4, STIP1, STUB1, SUFU, SUOX, TACC3, TASL, TCEAL6, TFG, TGM1, TH, TLK1, TMOD1, TNRC6C, TPP2, TRIM16, TTC17, TTC32, TTC39A, UBE2Q1, UBL7, UROD, USP13, USP5, VCF2, WARS1, WDR24, WIPF1, WWTR1, XAGE2, YEATS4, ZDHHC5, ZNF207, ZNF573, ZNF689, ZNF746, ZNF783
